Paper: PMC7053236
Source: Rummagene, which extracts columns of genes from supplementary tables. Genes are given as human symbols even where the study used another organism, and not in the table's order.

Column: MOL2-14-504-s009.xlsx-TableS2-Table_S2_List_of_756_genes_analysed_in_the_present_study; MOL2-14-504-s013.xlsx-Table_S6-Table_S6_Detailed_clinicopathological_data_and_genomic_data_analyzed_in_the_present_study
Caption: samples were sequenced with a home‐made panel of 493 ‘cancer‐associated’ genes (CCP‐V8 panel, Table **S2**)  Table S2 . List of 756 genes analyzed in the present study  Click here for additional data file
Genes (754): ABL1 ABL2 ABRAXAS1 ACVR1B ACVRL1 ADAMTS16 ADGRA2 ADNP AFDN AFF2 AGMO AGTR2 AHNAK AHNAK2 AIP AJUBA AKAP9 AKT1 AKT2 AKT3 ALK ALKBH6 AMER1 ANGPT2 ANK3 APC APOB AR ARAF ARFRP1 ARHGAP35 ARID1A ARID1B ARID2 ARID5B ASXL1 ASXL2 ASXL3 ATM ATR ATRIP ATRNL1 ATRX AURKA AURKB AXIN1 AXIN2 AXL BAP1 BARD1 BCAS3 BCL2 BCL2L1 BCL2L2 BCL6 BCLAF1 BCOR BCORL1 BCR BIRC6 BLK BLM BMPR1A BRAF BRCA1 BRCA2 BRD4 BRIP1 BTG1 BTK BUB1B CACNA1S CACNA2D3 CAP2 CARD11 CASP8 CBFB CBL CCDC6 CCL2 CCN2 CCN6 CCND1 CCND2 CCND3 CCNE1 CCR4 CD22 CD248 CD274 CD33 CD38 CD3E CD3G CD4 CD40 CD52 CD70 CD74 CD79A CD79B CDC27 CDC73 CDH1 CDH2 CDK12 CDK4 CDK6 CDK8 CDKN1A CDKN1B CDKN1C CDKN2A CDKN2B CDKN2C CEBPA CENPF CEP57 CHD1 CHD2 CHD4 CHEK1 CHEK2 CIC CLK3 CLRN2 CMYA5 COL12A1 COL22A1 COL6A3 CRB1 CREBBP CRKL CRLF2 CSF1R CSMD3 CTCF CTLA4 CTNNA1 CTNNA3 CTNNB1 CUL3 CUX1 CYLD CYP1A2 CYP2C19 CYP2C9 CYP2D6 DAXX DCAF4L2 DDB2 DDR1 DDR2 DIAPH1 DICER1 DIS3L2 DLL4 DMD DNA2 DNAH11 DNAH2 DNAH5 DNER DNMT3A DOT1L DPYD DSCAM DTWD2 DYNC1H1 EGFL7 EGFR EIF2S2 ELF3 EME1 EME2 EMSY EP300 EPCAM EPHA2 EPHA3 EPHA5 EPHA7 EPHB1 EPHB2 ERBB2 ERBB3 ERBB4 ERBIN ERCC1 ERCC2 ERCC3 ERCC4 ERCC5 ERG ERRFI1 ESR1 ETV1 ETV4 ETV5 ETV6 EWSR1 EXO1 EXT1 EXT2 EZH2 EZR FAM135B FAM20C FANCA FANCB FANCC FANCD2 FANCE FANCF FANCG FANCI FANCL FANCM FAS FAT1 FBXW7 FEN1 FES FGF10 FGF14 FGF19 FGF23 FGF3 FGF4 FGF6 FGFR1 FGFR2 FGFR3 FGFR4 FGR FH FLCN FLT1 FLT3 FLT4 FNTA FOXA1 FOXL2 FOXO1 FOXO3 FOXP1 FOXQ1 FRK FRMD3 FRS2 FUBP1 FYN FZD7 G6PD GABRA6 GALNT12 GATA1 GATA2 GATA3 GATA4 GATA6 GEN1 GH1 GID4 GLDC GLI1 GNA11 GNA13 GNAQ GNAS GNPTAB GOT1 GPC3 GPNMB GPR149 GPR32 GPS2 GREM1 GRIN2A GRM1 GRM3 GSK3B H2AX H3-3A HCK HDAC9 HEATR5B HERC2 HGF HNF1A HOXB13 HRAS HSD3B1 HSP90AA1 HSPG2 HUS1 ICAM1 IDH1 IDH2 IGF1R IGF2 IGF2R IGSF10 IKBKE IKZF1 IL12A IL12B IL1B IL23A IL2RA IL2RB IL6R IL7R ING1 INHBA INO80 INPP4B INPPL1 INSR IPO7 IRF2 IRF4 IRF6 IRS2 ITGA4 ITGAL ITGAV ITK JAK1 JAK2 JAK3 JUN KAT6A KDM3A KDM5A KDM5C KDM6A KDR KEAP1 KEL KIT KLF4 KLHL6 KLHL8 KLRG1 KMT2A KMT2C KMT2D KRAS L1CAM L3MBTL3 L3MBTL4 LAMA2 LAMB3 LARGE1 LCK LCP1 LDLRAP1 LIFR LIG1 LIG3 LIG4 LIPI LMO1 LRP1B LRRC1 LRRC7 LTK LYN LZTR1 MADD MAGEA8 MAGI2 MAML1 MAP2 MAP2K1 MAP2K2 MAP2K4 MAP3K1 MAP3K10 MAP3K13 MAP3K4 MAP4K3 MAPK1 MAX MBD1 MBL2 MBTPS1 MCL1 MDC1 MDM2 MDM4 MDN1 MED12 MEF2B MEN1 MET MGA MICAL2 MINK1 MITF MLH1 MLH3 MLIP MMS22L MORC4 MPL MRE11 MS4A1 MSH2 MSH3 MSH6 MSLN MST1R MTAP MTHFR MTOR MUC1 MUC16 MUS81 MUTYH MXRA5 MYB MYC MYCL MYCN MYD88 MYH2 MYH9 MYO1A MYO3A NBN NBPF1 NCAM1 NCOA3 NCOR1 NCOR2 NDFIP1 NEB NEK1 NF1 NF2 NFE2L2 NFKBIA NGF NHEJ1 NKX2-1 NOTCH1 NOTCH2 NOTCH3 NOTCH4 NPM1 NPNT NR1I2 NR2F1 NR3C1 NRAS NRG3 NSD1 NSMCE1 NSMCE2 NSMCE4A NT5E NTN4 NTRK1 NTRK2 NTRK3 NUP93 OR6A2 OTUD7A PAK3 PALB2 PALLD PARP1 PARP2 PARP3 PARP4 PARP9 PAX5 PBRM1 PCBP1 PCNA PDCD1 PDCD1LG2 PDE4DIP PDGFRA PDGFRB PDK1 PGR PHF6 PHOX2B PIF1 PIGF PIK3C2B PIK3CA PIK3CB PIK3CD PIK3CG PIK3R1 PIK3R2 PIK3R5 PLCG2 PLK1 PMS1 PMS2 POLA1 POLD1 POLD2 POLD3 POLD4 POLE PPM1D PPP2CB PPP2R1A PPP2R2A PPP2R5C PRDM1 PREX2 PRF1 PRICKLE1 PRICKLE2 PRKACG PRKAR1A PRKCB PRKCE PRKCG PRKCH PRKCI PRKCQ PRKCZ PRKDC PRKG1 PRKN PRPS2 PRR16 PRSS1 PRSS8 PSMB5 PSMC3IP PTCH1 PTCH2 PTEN PTK2 PTK7 PTPN11 PTPN22 PTPRD PTPRM QKI RAC1 RAD1 RAD17 RAD18 RAD50 RAD51 RAD51AP1 RAD51B RAD51C RAD51D RAD52 RAD54B RAD54L RAD9A RAD9B RAF1 RANBP2 RARA RASA1 RASGEF1B RB1 RBBP8 RBM10 RECQL RECQL4 RECQL5 RET REV1 REV3L RFC1 RFC2 RFC3 RFC4 RFC5 RHBDF2 RHOA RICTOR RIT1 RNF43 ROR1 ROR2 ROS1 RPA1 RPA2 RPA3 RPA4 RPGR RPS6KC1 RPTOR RSBN1L RTEL1 RUNX1 RUNX1T1 RUNX2 RUNX3 RXRA RYR2 SACS SBDS SBNO1 SCRIB SDHA SDHAF2 SDHB SDHC SDHD SELP SETD1A SETD2 SETDB1 SF3B1 SGCD SGK1 SHANK2 SIAH1 SIK1 SIK2 SIRT1 SIRT4 SLAMF7 SLC1A3 SLC44A3 SLC4A5 SLIT2 SLX1A SLX4 SMAD2 SMAD3 SMAD4 SMARCA4 SMARCA5 SMARCAD1 SMARCB1 SMARCC1 SMARCC2 SMARCD1 SMO SNCAIP SNX25 SOCS1 SOS1 SOX10 SOX17 SOX2 SOX9 SPACA1 SPEN SPOP SPTA1 SRC SRSF2 STAB2 STAG2 STAT1 STAT3 STAT4 STAT5B STK11 STMN2 STX2 SUFU SYK SYNE1 TAF1 TAF4B TAP1 TBC1D1 TBL1XR1 TBX3 TCF7L2 TCP11L2 TDP1 TEK TENT5C TERT TET2 TG TGFB2 TGFB3 TGFBR2 THADA THSD7A TMEM127 TMPRSS2 TNFAIP3 TNFRSF10A TNFRSF10B TNFRSF11A TNFRSF12A TNFRSF14 TNFRSF8 TNFRSF9 TNFSF13B TOP1 TOP2A TP53 TP63 TP73 TPMT TPX2 TRIM23 TRPC1 TSC1 TSC2 TSHR TTLL9 TTYH1 TXNDC8 TYMS U2AF1 UBR5 UGT1A1 USH2A USP28 USP9X UTRN VANGL1 VANGL2 VEGFA VEGFB VHL VKORC1 WRN WT1 XPA XPC XPO1 XRCC1 XRCC2 XRCC3 XRCC4 XRCC5 XRCC6 YES1 ZBTB2 ZFHX3 ZFP36L1 ZHX2 ZNF217 ZNF471 ZNF620 ZNF703 ZNF750 ZNRF3 ZRANB3

Column: MOL2-14-504-s011.xlsx-Table_S4-Table_S4_List_of_96_genes_differentially_altered_in_IBC_vs_non-IBC
Caption: frequently altered in IBC and only one (PIK3CA) more frequently altered in non‐IBC (Table **S4**)  Table S4 . List of 96 genes differentially altered in IBC vs non‐IBC in MV  Click here for additional data file
Genes (96): AKT3 AMER1 ANK3 APOB AR ASXL1 ATM ATRNL1 ATRX AURKA AXIN2 BARD1 BCOR BRCA2 CACNA1S CEP57 CREBBP CYP2C19 CYP2D6 DICER1 DNMT3A DPYD EMSY ERCC3 EZH2 FAT1 FGF23 FGFR4 FOXO3 G6PD GATA1 GATA2 GNAQ GNAS GRIN2A HSPG2 IDH1 IGF1R IGF2R IKBKE IKZF1 INO80 INSR ITGA4 ITGAL JAK1 JAK2 JAK3 KIT KLHL6 MBTPS1 MED12 MET MLH3 MSH2 MSH6 MUC1 MYCN NEB NF1 NFE2L2 NOTCH2 NOTCH4 PALB2 PARP1 PBRM1 PDGFRB PHOX2B PIK3C2B PIK3CA PMS2 POLE PRDM1 PRKDC PTCH2 RBM10 RICTOR RPTOR RXRA SACS SMARCA4 SMO SOS1 SPTA1 SRC STAT1 STAT3 TET2 TP53 TRPC1 TSC2 TSHR XPC XPO1 ZFHX3 ZNF217

Column: MOL2-14-504-s010.xlsx-TableS3-Unnamed_2
Caption: 127 indels (12%). They corresponded to 1013 different alterations involving 331 different genes (Table **S3**)  Table S3 . List of gene alterations identified in the 101 IBC and the 2351 non‐IBC  Click here for additional data file
Genes (741): ABL1 ABL2 ABRAXAS1 ACVR1B ACVRL1 ADAMTS16 ADGRA2 ADNP AFDN AFF2 AGMO AGTR2 AHNAK AHNAK2 AIP AJUBA AKAP9 AKT1 AKT2 AKT3 ALK AMER1 ANGPT2 ANK3 APC APOB AR ARAF ARFRP1 ARHGAP35 ARID1A ARID1B ARID2 ARID5B ASXL1 ASXL2 ASXL3 ATM ATR ATRIP ATRNL1 ATRX AURKA AURKB AXIN1 AXIN2 AXL BAP1 BARD1 BCAS3 BCL2 BCL2L1 BCL2L2 BCL6 BCLAF1 BCOR BCORL1 BCR BIRC6 BLK BLM BMPR1A BRAF BRCA1 BRCA2 BRD4 BRIP1 BTG1 BTK BUB1B CACNA1S CACNA2D3 CAP2 CARD11 CASP8 CBFB CBL CCDC6 CCL2 CCN2 CCN6 CCND1 CCND2 CCND3 CCNE1 CCR4 CD22 CD248 CD274 CD33 CD38 CD3E CD3G CD4 CD40 CD70 CD74 CD79A CD79B CDC27 CDC73 CDH1 CDH2 CDK12 CDK4 CDK6 CDK8 CDKN1A CDKN1B CDKN1C CDKN2A CDKN2B CDKN2C CEBPA CENPF CEP57 CHD1 CHD2 CHD4 CHEK1 CHEK2 CIC CLK3 CLRN2 CMYA5 COL12A1 COL22A1 COL6A3 CRB1 CREBBP CRKL CRLF2 CSF1R CSMD3 CTCF CTLA4 CTNNA1 CTNNA3 CTNNB1 CUL3 CUX1 CYLD CYP1A2 CYP2C19 CYP2C9 CYP2D6 DAXX DCAF4L2 DDB2 DDR1 DDR2 DIAPH1 DICER1 DIS3L2 DLL4 DMD DNA2 DNAH11 DNAH2 DNAH5 DNER DNMT3A DOT1L DPYD DSCAM DTWD2 DYNC1H1 EGFR EIF2S2 ELF3 EME1 EMSY EP300 EPCAM EPHA2 EPHA3 EPHA5 EPHA7 EPHB1 EPHB2 ERBB2 ERBB3 ERBB4 ERBIN ERCC1 ERCC2 ERCC3 ERCC4 ERCC5 ERG ERRFI1 ESR1 ETV1 ETV4 ETV5 ETV6 EWSR1 EXO1 EXT1 EXT2 EZH2 EZR FAM135B FAM20C FANCA FANCB FANCC FANCD2 FANCE FANCF FANCG FANCI FANCL FANCM FAS FAT1 FBXW7 FEN1 FES FGF10 FGF14 FGF19 FGF23 FGF3 FGF4 FGF6 FGFR1 FGFR2 FGFR3 FGFR4 FGR FH FLCN FLT1 FLT3 FLT4 FNTA FOXA1 FOXL2 FOXO1 FOXO3 FOXP1 FOXQ1 FRK FRMD3 FRS2 FUBP1 FYN FZD7 G6PD GABRA6 GALNT12 GATA1 GATA2 GATA3 GATA4 GATA6 GEN1 GH1 GID4 GLDC GLI1 GNA11 GNA13 GNAQ GNAS GNPTAB GOT1 GPC3 GPNMB GPR149 GPR32 GPS2 GREM1 GRIN2A GRM1 GRM3 GSK3B H2AX H3-3A HCK HDAC9 HEATR5B HERC2 HGF HNF1A HOXB13 HRAS HSD3B1 HSP90AA1 HSPG2 HUS1 ICAM1 IDH1 IDH2 IGF1R IGF2R IGSF10 IKBKE IKZF1 IL12A IL12B IL1B IL23A IL2RA IL2RB IL6R IL7R ING1 INHBA INO80 INPP4B INPPL1 INSR IPO7 IRF2 IRF4 IRF6 IRS2 ITGA4 ITGAL ITGAV ITK JAK1 JAK2 JAK3 JUN KAT6A KDM3A KDM5A KDM5C KDM6A KDR KEAP1 KEL KIT KLF4 KLHL6 KLHL8 KLRG1 KMT2A KMT2C KMT2D KRAS L1CAM L3MBTL3 L3MBTL4 LAMA2 LAMB3 LCK LCP1 LDLRAP1 LIFR LIG1 LIG3 LIG4 LIPI LMO1 LRP1B LRRC1 LRRC7 LTK LYN LZTR1 MADD MAGEA8 MAGI2 MAML1 MAP2 MAP2K1 MAP2K2 MAP2K4 MAP3K1 MAP3K10 MAP3K13 MAP3K4 MAP4K3 MAPK1 MAX MBD1 MBL2 MBTPS1 MCL1 MDC1 MDM2 MDM4 MDN1 MED12 MEF2B MEN1 MET MGA MICAL2 MINK1 MITF MLH1 MLH3 MLIP MMS22L MORC4 MPL MRE11 MS4A1 MSH2 MSH3 MSH6 MSLN MST1R MTAP MTHFR MTOR MUC1 MUC16 MUS81 MUTYH MXRA5 MYB MYC MYCL MYCN MYD88 MYH2 MYH9 MYO1A MYO3A NBN NBPF1 NCAM1 NCOA3 NCOR1 NCOR2 NDFIP1 NEB NEK1 NF1 NF2 NFE2L2 NFKBIA NGF NHEJ1 NKX2-1 NOTCH1 NOTCH2 NOTCH3 NOTCH4 NPM1 NPNT NR1I2 NR2F1 NR3C1 NRAS NRG3 NSD1 NSMCE1 NSMCE2 NSMCE4A NT5E NTN4 NTRK1 NTRK2 NTRK3 NUP93 OR6A2 OTUD7A PAK3 PALB2 PALLD PARP1 PARP2 PARP3 PARP4 PARP9 PAX5 PBRM1 PCBP1 PDCD1 PDCD1LG2 PDE4DIP PDGFRA PDGFRB PDK1 PGR PHF6 PHOX2B PIF1 PIK3C2B PIK3CA PIK3CB PIK3CD PIK3CG PIK3R1 PIK3R2 PIK3R5 PLCG2 PLK1 PMS1 PMS2 POLA1 POLD1 POLD2 POLD3 POLE PPM1D PPP2CB PPP2R1A PPP2R2A PPP2R5C PRDM1 PREX2 PRF1 PRICKLE1 PRICKLE2 PRKACG PRKAR1A PRKCB PRKCE PRKCG PRKCH PRKCI PRKCQ PRKCZ PRKDC PRKG1 PRKN PRPS2 PRR16 PRSS1 PRSS8 PSMB5 PSMC3IP PTCH1 PTCH2 PTEN PTK2 PTK7 PTPN11 PTPN22 PTPRD PTPRM QKI RAC1 RAD1 RAD17 RAD18 RAD50 RAD51 RAD51AP1 RAD51B RAD51C RAD51D RAD52 RAD54B RAD54L RAD9A RAD9B RAF1 RANBP2 RARA RASA1 RASGEF1B RB1 RBBP8 RBM10 RECQL RECQL4 RECQL5 RET REV1 REV3L RFC1 RFC2 RFC4 RFC5 RHBDF2 RHOA RICTOR RIT1 RNF43 ROR1 ROR2 ROS1 RPA1 RPA2 RPA3 RPA4 RPGR RPS6KC1 RPTOR RSBN1L RTEL1 RUNX1 RUNX1T1 RUNX2 RUNX3 RXRA RYR2 SACS SBDS SBNO1 SCRIB SDHA SDHAF2 SDHB SDHC SDHD SELP SETD1A SETD2 SETDB1 SF3B1 SGCD SGK1 SHANK2 SIAH1 SIK1 SIK2 SIRT1 SIRT4 SLAMF7 SLC1A3 SLC44A3 SLC4A5 SLIT2 SLX4 SMAD2 SMAD3 SMAD4 SMARCA4 SMARCA5 SMARCAD1 SMARCB1 SMARCC1 SMARCC2 SMARCD1 SMO SNCAIP SNX25 SOCS1 SOS1 SOX10 SOX17 SOX2 SOX9 SPACA1 SPEN SPOP SPTA1 SRC SRSF2 STAB2 STAG2 STAT1 STAT3 STAT4 STAT5B STK11 STMN2 STX2 SUFU SYK SYNE1 TAF1 TAF4B TAP1 TBC1D1 TBL1XR1 TBX3 TCF7L2 TCP11L2 TDP1 TEK TENT5C TERT TET2 TG TGFB2 TGFB3 TGFBR2 THADA THSD7A TMEM127 TMPRSS2 TNFAIP3 TNFRSF10A TNFRSF10B TNFRSF11A TNFRSF14 TNFRSF8 TNFRSF9 TNFSF13B TOP1 TOP2A TP53 TP63 TP73 TPMT TPX2 TRIM23 TRPC1 TSC1 TSC2 TSHR TTLL9 TTYH1 TXNDC8 TYMS U2AF1 UBR5 UGT1A1 USH2A USP28 USP9X UTRN VANGL1 VANGL2 VEGFA VEGFB VHL VKORC1 WRN WT1 XPA XPC XPO1 XRCC1 XRCC2 XRCC4 XRCC5 XRCC6 YES1 ZBTB2 ZFHX3 ZFP36L1 ZHX2 ZNF217 ZNF471 ZNF620 ZNF703 ZNF750 ZNRF3 ZRANB3

Column: MOL2-14-504-s012.xlsx-Table_S5-Table_S5_List_of_159_genes_differentially_altered_in_MBC_vs_non-IBC
Caption: differentially altered genes, most of them being more frequently altered in metastatic samples (Table **S5**)  Table S5 . List of 159 genes differentially altered in MBC vs non‐IBC  Click here for additional data file
Genes (159): ACVR1B ADAMTS16 ADNP ANK3 APOB ASXL3 ATM ATRNL1 ATRX AXIN1 BARD1 BRCA2 BRIP1 CACNA1S CCND1 CD248 CD3E CD79A CDC73 CDH2 CDK12 CENPF CHD2 CIC CMYA5 CRB1 CREBBP CUX1 CYP2D6 DIAPH1 DIS3L2 DMD DNER DOT1L DPYD DSCAM DYNC1H1 EMSY EPHA2 EPHB1 ERBB2 ERCC3 ERCC4 ESR1 ETV6 EXT1 EZH2 FANCI FANCM FAT1 FGFR1 FLT1 FOXA1 GABRA6 GRIN2A GRM1 HEATR5B HSP90AA1 HSPG2 IGF1R IGF2R IGSF10 IL12B IL2RB INPP4B INPPL1 IRF6 ITGA4 ITGAL ITGAV JAK3 KDM5A KDR KEAP1 KIT KLF4 KMT2A L3MBTL4 LIG1 LIG3 LRRC1 LRRC7 LTK LZTR1 MAML1 MAP2 MAP4K3 MDC1 MDN1 MGA MINK1 MMS22L MYCN MYH2 MYH9 NBN NCOR2 NEB NF1 NFKBIA NOTCH1 NOTCH3 NOTCH4 NSD1 NTN4 NTRK2 OTUD7A PALB2 PARP1 PIK3CA PIK3CB PIK3CG PLK1 PMS1 PRICKLE1 PRICKLE2 PRKCG PRKCH PRKDC PTCH1 RAD17 RAD54B RANBP2 REV3L RPS6KC1 RSBN1L RTEL1 SACS SCRIB SELP SIRT1 SLC4A5 SMARCA4 SMARCAD1 SOS1 SPTA1 STAG2 STAT4 TAP1 TBC1D1 TERT TGFB3 TNFRSF10A TNFRSF11A TNFRSF14 TOP2A TP53 TSC1 TSC2 TTLL9 VEGFA XRCC1 XRCC6 YES1 ZFHX3 ZHX2 ZNF471 ZNF703 ZNF750
